Paper: PMC4485637
Gene lists read by software from the paper's tables and supplementary files (Rummagene). Names were converted to human gene symbols, whatever the organism studied; row order is not kept.

Column: 12885_2015_1500_MOESM1_ESM.docx-0-Gene
Genes (57): VSTM1, LACTB, NCDN, GP1BA, ADM2, KLC2, HYDIN, KCNQ2, CMBL, FGF6, RGS16, MARVELD1, TPD52L3, CHRNA2, PCOLCE, PTGS2, TRAPPC6A, ALDH9A1, IL11RA, STK4, CDK4, PTPN7, ZNF672, CTRL, ASMTL, POFUT1, CDK1, PKLR, CST7, SNX32, ADGRE1, MLLT6, MCL1, SPOCD1, SLC39A5, MAMDC4, ALAD, NCF4, SC5D, GALT, H2AB1, DLG5, SUPT3H, NR2F6, TMEM97, MRPS24, OR2T11, RBBP6, CREB5, KIR2DL4, DCDC2, FXYD1, PLA2G4E, EBP, ITGA2B, MADD, LGTN
